Gene lists read by software from the paper's tables and supplementary files (Rummagene). Names were converted to human gene symbols, whatever the organism studied; row order is not kept.

Genes (9): C2CD4A IRS1 COBLL1 RFLNA BCL2 SLC2A4 MTOR PPP1R3B PPARG
Column: EMS178611.pdf-0-Locus

Genes (9): IRS1 BICC1 C2CD4A SLC2A4 PPARG MTOR RFLNA COBLL1 BCL2
Column: EMS178611-supplement-Supplementary_Tables.xlsx-ST6_-_primary_associations-Unnamed_2
Caption: value in studying both traits in parallel (See Supplementary Note, Extended Data Figure 2, **Supplementary Table 4**)

Genes (10): BCL2 C2CD4A RFLNA PPARG IRS1 PPP1R3B COBLL1 MTOR MTNR1B SLC2A4
Column: EMS178611-supplement-Supplementary_Tables.xlsx-ST10_-_T2D_genetic_coloc-Unnamed_2
Caption: value in studying both traits in parallel (See Supplementary Note, Extended Data Figure 2, **Supplementary Table 4**)

Genes (8): MTOR PPARG C2CD4A SLC2A4 BCL2 COBLL1 RFLNA IRS1
Column: EMS178611-supplement-Supplementary_Tables.xlsx-ST12_-_GRS_weights-Unnamed_1
Caption: value in studying both traits in parallel (See Supplementary Note, Extended Data Figure 2, **Supplementary Table 4**)

Genes (10): C2CD4A FOXD2 PDGFC SHMT1 LRP5 IRS1 SLC2A4 CCND2 ERAP2 PPP1R3B
Column: EMS178611-supplement-Supplementary_Tables.xlsx-ST19_-_integrated_GWAS-Unnamed_6
Caption: value in studying both traits in parallel (See Supplementary Note, Extended Data Figure 2, **Supplementary Table 4**)

Genes (15): ERAP2 FOXO3B SHMT1 TIMP4 SMCR8 EXOSC10 LNPEP TOP3A ALKBH5 SLC2A4 SACK1G MTOR IRS1 CCND2 LLGL1
Column: EMS178611-supplement-Supplementary_Tables.xlsx-ST20_coloc_eQTLs-Unnamed_4
Caption: value in studying both traits in parallel (See Supplementary Note, Extended Data Figure 2, **Supplementary Table 4**)

Genes (23): RILPL1 MTOR PPARG PTEN HLA-B QKI BCL2 C2CD4A ZNF664 IRS1 SLC2A4 ITPR2 ALKBH5 MTNR1B PRIM1 FLRT1 PPP1R3B ERAP1 NRBF2 PIK3R1 SHMT1 CCND2 TRIB1
Column: EMS178611-supplement-Supplementary_Tables.xlsx-ST_21_hyprcoloc-Unnamed_2
Caption: value in studying both traits in parallel (See Supplementary Note, Extended Data Figure 2, **Supplementary Table 4**)

Genes (35): PDZK1IP1 SMCO4 DRC3 SMCR8 MIEF2 TOM1L2 RIOK2 GID4 LNPEP IRS1 FLII ERAP1 ALKBH5 CEP295 PRPSAP2 TAL1 SHMT1 CAST LLGL1 VPS13C PPP1R3B MFHAS1 FAM13C TOP3A TVP23B TFAM BICC1 TRABD2B CMPK1 SLC36A4 TNKS DRG2 ERI1 SLC2A4 ATPAF2
Column: EMS178611-supplement-Supplementary_Tables.xlsx-ST26_Genes_Screen-Supplementary_Table_26_-_Protein_coding_genes_taken_forward_for_screening_at_loci_associated_with_insulin_fold_change
Caption: value in studying both traits in parallel (See Supplementary Note, Extended Data Figure 2, **Supplementary Table 4**)

Genes (35): SLC36A4 FLII SHMT1 ALKBH5 ERI1 TOP3A DRC3 TAL1 FAM13C DRG2 MIEF1 CEP295 IRS1 TNKS RIOK2 PPP1R3B TVP23B GID4 CAST ATPAF2 PDZK1IP1 SMCR8 TOM1L2 LNPEP BICC1 TFAM TRABD2B VPS13C CMPK1 MFHAS1 ERAP1 LLGL1 SLC2A4 SMCO4 PRPSAP2
Column: EMS178611-supplement-Supplementary_Tables.xlsx-ST26_Genes_Screen-Unnamed_1; EMS178611-supplement-Supplementary_Tables.xlsx-ST26_Genes_Screen-Unnamed_4
Caption: value in studying both traits in parallel (See Supplementary Note, Extended Data Figure 2, **Supplementary Table 4**)

Genes (14): LLGL1 ALKBH5 FLII DRG2 IRS1 SLC36A4 SLC2A4 TVP23B TNKS VPS13C CMPK1 PDZK1IP1 TOM1L2 LNPEP
Column: EMS178611-supplement-Supplementary_Tables.xlsx-ST30_-_GLUT4_hits_loci-Unnamed_4; EMS178611-supplement-Supplementary_Tables.xlsx-ST30_-_GLUT4_hits_loci-Unnamed_5
Caption: value in studying both traits in parallel (See Supplementary Note, Extended Data Figure 2, **Supplementary Table 4**)

Paper: PMC7614755
